Paper: PMC11962163
Source: Rummagene, which extracts columns of genes from supplementary tables. Genes are given as human symbols even where the study used another organism, and not in the table's order.

Column: 41598_2025_Article_95493.nxml-Table_1-Gene; 41598_2025_Article_95493.nxml-Table_2-Gene
Genes (5): GMNN, PRC1, CDKN3, CENPW, PPIA
